Paper: PMC11191172
Source: Rummagene, which extracts columns of genes from supplementary tables. Genes are given as human symbols even where the study used another organism, and not in the table's order.

Column: 12014_2024_9497_MOESM7_ESM.csv--Genes
Genes (999): A1BG, A2M, ABCB6, ABHD10, ABI3BP, ACAN, ACE, ACHE, ACP5, ADA2, ADAM10, ADAM9, ADAMDEC1, ADAMTS1, ADAMTS13, ADAMTS15, ADAMTS5, ADAMTS7, ADAMTS8, ADAMTSL2, ADAMTSL3, ADAMTSL4, ADGRE5, ADGRG1, ADIPOQ, ADPGK, ADPRS, AEBP1, AFG1L, AFM, AGER, AGK, AGPS, AGR3, AGRN, AGT, AHSG, AIMP1, ALCAM, ALDH9A1, ALG1, AMBP, ANG, ANGPT1, ANGPTL1, ANGPTL2, ANGPTL3, ANGPTL4, ANGPTL6, ANGPTL8, ANK1, ANOS1, ANTXR1, ANTXR2, ANXA1, ANXA2, AOC3, APCS, APOA1, APOA2, APOA4, APOA5, APOB, APOC1, APOC3, APOC4, APOD, APOE, APOF, APOH, APOL1, APOL3, APOM, APOOL, APP, ARHGAP6, ARSB, ASGR1, ASPN, ATG2A, ATG5, ATP5PB, ATPAF1, ATRN, AZGP1, AZU1, B2M, B3GLCT, B3GNT7, B4GALT1, B4GAT1, BAG6, BCHE, BDNF, BGLAP, BGN, BMP1, BMP10, BMP5, BMPER, BPI, BPIFA1, BPIFA2, BPIFB1, BST1, BTD, C1QA, C1QB, C1QBP, C1QC, C1QTNF1, C1QTNF3, C1QTNF5, C1QTNF9B, C1RL, C1S, C1orf198, C2, C3, C4A, C4BPA, C4BPB, C5, C6, C7, C8A, C8B, C8G, C9, CA6, CABLES1, CALR, CALU, CAMP, CARM1, CASP4, CASP7, CASQ1, CASQ2, CCBE1, CCDC126, CCDC134, CCDC80, CCER2, CCL14, CCL15, CCL16, CCL17, CCL18, CCL19, CCL21, CCL23, CCL24, CCL27, CCL28, CCL5, CCN1, CCN2, CCN3, CCN5, CD14, CD163, CD177, CD209, CD300A, CD40, CD40LG, CD44, CD48, CD55, CD59, CD5L, CD63, CD8A, CD9, CDC23, CDH13, CDHR5, CEACAM8, CELSR1, CEMIP, CES1, CES2, CETP, CFB, CFD, CFHR1, CFHR2, CFHR3, CFHR4, CFHR5, CFI, CFP, CGREF1, CHAD, CHGA, CHGB, CHI3L1, CHID1, CHL1, CHRD, CHRDL1, CHRDL2, CHST11, CHST13, CHST7, CHSY1, CIAO2A, CILP, CILP2, CLEC11A, CLEC3A, CLEC3B, CLU, CMPK1, CNDP1, CNOT9, CNPY2, CNPY3, CNPY4, COASY, COCH, COL11A2, COL12A1, COL14A1, COL15A1, COL16A1, COL18A1, COL1A1, COL1A2, COL20A1, COL27A1, COL28A1, COL5A1, COL5A3, COL6A1, COL6A2, COL6A3, COL7A1, COLEC10, COLEC11, COLGALT1, COMP, COPA, COPS6, CPB2, CPE, CPN1, CPN2, CPQ, CPVL, CPXM1, CPXM2, CRELD1, CRELD2, CRHBP, CRISPLD1, CRISPLD2, CRP, CRTAC1, CRTAP, CSF1, CSF1R, CST3, CTBS, CTHRC1, CTRB2, CTRC, CTSA, CTSB, CTSC, CTSD, CTSG, CTSH, CTSL, CTSS, CTSV, CTSW, CTSZ, CUTA, CXCL10, CXCL11, CXCL12, CXCL14, CXCL17, CXCL2, CXCL6, CXCL9, CYP2B6, CYTL1, DAG1, DBH, DCD, DCN, DDX17, DEFA3, DEFA5, DEFA6, DHX29, DIPK2A, DKK1, DKK2, DKK3, DMKN, DMP1, DNAJB11, DNAJB9, DNAJC3, DNASE1, DNASE1L1, DNASE1L3, DPP4, DPP7, DPT, EBI3, ECM1, ECM2, ECRG4, EDA, EDN1, EDN3, EFEMP1, EFEMP2, EGFL6, EGFL7, EGFLAM, ELANE, ELN, ELP5, EMCN, EMILIN1, ENDOD1, ENPP2, ENTPD5, EPDR1, EPS15, ERAP1, ERFE, ERLIN2, ERO1B, ERP29, ERP44, ESM1, F10, F11, F12, F13A1, F13B, F2, F5, F7, F8, F9, FABP5, FAM177A1, FAM180A, FAM20A, FAM20C, FAM3C, FAM78A, FAS, FAT1, FBLN1, FBLN2, FBLN5, FBLN7, FBN1, FBN2, FCER2, FCGBP, FCGR3A, FCGR3B, FCMR, FCN1, FCN2, FCN3, FETUB, FGA, FGB, FGF7, FGFBP2, FGG, FGL1, FGL2, FKBP2, FMOD, FN1, FNDC1, FOLR1, FOLR2, FRZB, FST, FSTL1, FSTL3, FUCA1, FUCA2, FURIN, GAL, GAL3ST1, GALC, GALNT1, GALNT12, GALNT15, GALNT2, GANAB, GARS1, GAS6, GASK1A, GAST, GATD1, GBA1, GBP1, GC, GCG, GDF11, GDF15, GDF2, GFOD1, GFRA2, GGH, GHRL, GIP, GKN1, GKN2, GLA, GLB1, GLCE, GLS, GLTPD2, GLUD1, GM2A, GNLY, GNPTG, GNS, GOLM1, GOT2, GP6, GPC1, GPC4, GPC6, GPD2, GPI, GPLD1, GPNMB, GPR15LG, GPX3, GPX4, GREM2, GRN, GSDMD, GSN, GUCA2A, GUSB, GXYLT1, GZMK, HABP2, HAMP, HAPLN1, HAPLN3, HBEGF, HDGF, HEG1, HEXA, HEXB, HGF, HHIP, HHIPL1, HINT2, HLA-E, HMCN2, HMGB1, HMGB2, HMGCL, HNRNPA2B1, HPR, HPSE, HPX, HRC, HRG, HS6ST1, HSD17B11, HSP90AB1, HSP90B1, HSPA1A, HSPA5, HSPG2, HTRA1, HYAL1, HYOU1, IBSP, IDE, IDS, IDUA, IFI30, IFI35, IGF1, IGF2, IGFALS, IGFBP1, IGFBP2, IGFBP3, IGFBP4, IGFBP5, IGFBP6, IGFBP7, IGLL1, IGLL5, IHH, IL12B, IL16, IL17RA, IL18, IL1RAP, IL6ST, IL7R, INHBB, INHBC, INHBE, INPP5A, IPO9, IRAK3, ISG15, ISLR, ISM1, ITFG1, ITGA4, ITGB3, ITGBL1, ITIH1, ITIH2, ITIH3, ITIH5, ITLN1, ITM2B, JAM3, JCHAIN, KARS1, KAZALD1, KDM3B, KLK14, KLK7, KLKB1, KNG1, KRTDAP, LACTB, LAG3, LAMA2, LAMA4, LAMA5, LAMB1, LAMB2, LAMC1, LAT, LAT2, LBP, LCAT, LCN2, LCORL, LEAP2, LECT2, LEFTY1, LEFTY2, LEP, LFNG, LGALS1, LGALS3, LGALS3BP, LGALS9, LGI4, LGMN, LILRB1, LIPA, LIPC, LIPG, LIPH, LNPEP, LOC102724971, LOX, LOXL1, LOXL2, LOXL3, LPA, LPL, LRCH3, LRG1, LRP1, LRRC17, LRRC32, LTBP2, LTBP3, LTBP4, LTF, LUM, LY96, LYZ, MAGT1, MAMDC2, MANF, MASP1, MASP2, MATN2, MATR3, MBL2, MCCC1, MCFD2, MDK, MEGF6, MEP1B, MEPE, MESD, METRN, METRNL, MFAP2, MFAP4, MFAP5, MFGE8, MFNG, MGAT4B, MGAT5, MGP, MIA, MIA2, MINPP1, MMP1, MMP10, MMP11, MMP17, MMP19, MMP2, MMP25, MMP28, MMP3, MMP7, MMP9, MMRN1, MMRN2, MPIG6B, MPO, MSLN, MSRA, MST1, MTMR14, MTTP, MXRA5, MXRA7, MYCBP2, MYG1, MYL1, MYOC, NAA38, NAGLU, NAMPT, NAPSA, NAXE, NBL1, NCAM1, NCAN, NCEH1, NDNF, NDUFA10, NDUFB5, NDUFS8, NECTIN1, NGLY1, NID1, NID2, NINJ1, NMB, NME1, NME3, NMI, NOTUM, NPNT, NPPA, NPY, NRP1, NRP2, NT5C3A, NT5E, NTN1, NTN4, NTS, NUCB1, NUCB2, OAF, OC90, OGN, OIT3, OLFM1, OLFML1, OLFML2A, OLFML2B, OLFML3, OMD, ORM1, ORM2, OS9, OXCT1, P3H1, P4HA1, P4HB, PAM, PAMR1, PAPLN, PCCB, PCDH12, PCOLCE, PCOLCE2, PCSK1, PCSK1N, PCSK2, PCSK5, PCSK6, PCSK9, PCYOX1, PCYOX1L, PDCD6IP, PDGFA, PDGFB, PDGFC, PDGFD, PDGFRL, PDIA3, PDIA4, PDIA5, PDIA6, PEBP4, PENK, PF4, PF4V1, PGAM5, PGLYRP2, PHB1, PI16, PIBF1, PIGR, PIK3AP1, PKDCC, PLA1A, PLA2G12A, PLA2G12B, PLA2G2A, PLA2G7, PLAT, PLG, PLOD1, PLOD2, PLOD3, PLTP, PLXNA4, PLXNB1, PNLIP, PNLIPRP1, PODN, POGLUT1, PON1, PON2, PON3, PPBP, PPIA, PPIB, PPIC, PPT1, PRAP1, PRCP, PRDX4, PRELP, PRG2, PRG3, PRG4, PRKCSH, PRL, PROC, PROK2, PROS1, PROZ, PRSS1, PRSS2, PRSS23, PRSS3, PRXL2A, PSAP, PSAPL1, PTEN, PTGDS, PTGS1, PTK7, PTPRC, PTPRCAP, PTPRF, PTPRJ, PTPRS, PTPRZ1, PTX3, PXDN, PZP, QPCT, QSOX1, R3HCC1, RAB9B, RARRES1, RARRES2, RASA2, RASL11A, RBP4, RCN1, RCN2, RCN3, RDH11, RDH13, REG3A, RELN, REPS2, RETN, RGCC, RNASE1, RNASE3, RNASE4, RNASE6, RNASEH1, RNASET2, RNPEP, RPLP2, RSPO1, RSPRY1, S100A12, S100A4, S100A8, S100A9, SAA1, SAA2, SAA4, SCARF1, SCG2, SCG3, SCG5, SCGB3A1, SCGB3A2, SCPEP1, SCUBE1, SCUBE2, SDC1, SDC4, SDCBP, SDF2, SDF2L1, SDF4, SDHB, SELENOF, SELENOP, SEMA3B, SEMA3F, SEMA3G, SERPINA1, SERPINA10, SERPINA11, SERPINA3, SERPINA4, SERPINA5, SERPINA6, SERPINA7, SERPINB1, SERPINC1, SERPIND1, SERPINE1, SERPINE2, SERPINF1, SERPINF2, SERPING1, SERPINH1, SFN, SFRP1, SFRP2, SFRP4, SFTPB, SFTPD, SHBG, SHH, SIAE, SIL1, SLIT1, SLIT2, SLPI, SMOC1, SMOC2, SMPDL3B, SNCA, SNED1, SNTB1, SNTB2, SOD3, SORL1, SOST, SPARC, SPARCL1, SPINK5, SPINK9, SPOCK1, SPOCK2, SPOCK3, SPON1, SPON2, SPP1, SPP2, SRGN, SRL, SRPX, SRPX2, SSC4D, SSC5D, ST3GAL1, ST6GAL1, ST6GALNAC6, ST8SIA4, STC2, STOML2, SUCLG1, SULF2, SUMF2, SUSD1, SVBP, SVEP1, SYAP1, SYCN, TAC3, TAGLN2, TBL2, TCN2, TEX264, TF, TFAM, TFPI, TFPI2, TFRC, TGFB1, TGFBI, TGFBR2, TGFBR3, TGM2, THBS1, THBS2, THBS4, THEM6, THSD4, TIMP1, TIMP2, TIMP3, TINAG, TINAGL1, TLL2, TMED4, TMEM87A, TMX3, TNC, TNFAIP6, TNFRSF11B, TNFRSF6B, TNFSF10, TNFSF12, TNXB, TOR1A, TOR1B, TOR2A, TOR3A, TPP1, TPST1, TPST2, TSKU, TTR, TWSG1, TXN, TXNDC12, TXNDC5, USP11, UXS1, VASH1, VASN, VCAN, VEGFA, VEGFC, VEGFD, VGF, VIP, VIT, VKORC1, VMO1, VNN1, VTN, VWF, WDR81, WFDC5, WNT11, WNT5A, WNT5B, XYLT1, XYLT2, YBX1, ZG16, ZG16B

Column: 12014_2024_9497_MOESM8_ESM.csv--SYMBOL
Genes (997): A1BG, A2M, ABCB6, ABHD10, ABI3BP, ACAN, ACE, ACHE, ACP5, ADA2, ADAM10, ADAM9, ADAMDEC1, ADAMTS1, ADAMTS13, ADAMTS15, ADAMTS5, ADAMTS7, ADAMTS8, ADAMTSL2, ADAMTSL3, ADAMTSL4, ADGRE5, ADGRG1, ADIPOQ, ADPGK, ADPRS, AEBP1, AFG1L, AFM, AGER, AGK, AGPS, AGR3, AGRN, AGT, AHSG, AIMP1, ALCAM, ALDH9A1, ALG1, AMBP, ANG, ANGPT1, ANGPTL1, ANGPTL2, ANGPTL3, ANGPTL4, ANGPTL6, ANGPTL8, ANK1, ANOS1, ANTXR1, ANTXR2, ANXA1, ANXA2, AOC3, APCS, APOA1, APOA2, APOA4, APOA5, APOB, APOC1, APOC3, APOC4, APOD, APOE, APOF, APOH, APOL1, APOL3, APOM, APOOL, APP, ARHGAP6, ARSB, ASGR1, ASPN, ATG2A, ATG5, ATP5PB, ATPAF1, ATRN, AZGP1, AZU1, B2M, B3GLCT, B3GNT7, B4GALT1, B4GAT1, BAG6, BCHE, BDNF, BGLAP, BGN, BMP1, BMP10, BMP5, BMPER, BPI, BPIFA1, BPIFA2, BPIFB1, BST1, BTD, C1QA, C1QB, C1QBP, C1QC, C1QTNF1, C1QTNF3, C1QTNF5, C1QTNF9B, C1RL, C1S, C1orf198, C2, C3, C4A, C4BPA, C4BPB, C5, C6, C7, C8A, C8B, C8G, C9, CA6, CABLES1, CALR, CALU, CAMP, CARM1, CASP4, CASP7, CASQ1, CASQ2, CCBE1, CCDC126, CCDC134, CCDC80, CCER2, CCL14, CCL15, CCL16, CCL17, CCL18, CCL19, CCL21, CCL23, CCL24, CCL27, CCL28, CCL5, CCN1, CCN2, CCN3, CCN5, CD14, CD163, CD177, CD209, CD300A, CD40, CD40LG, CD44, CD48, CD55, CD59, CD5L, CD63, CD8A, CD9, CDC23, CDH13, CDHR5, CEACAM8, CELSR1, CEMIP, CES1, CES2, CETP, CFB, CFD, CFHR1, CFHR2, CFHR3, CFHR4, CFHR5, CFI, CFP, CGREF1, CHAD, CHGA, CHGB, CHI3L1, CHID1, CHL1, CHRD, CHRDL1, CHRDL2, CHST11, CHST13, CHST7, CHSY1, CIAO2A, CILP, CILP2, CLEC11A, CLEC3A, CLEC3B, CLU, CMPK1, CNDP1, CNOT9, CNPY2, CNPY3, CNPY4, COASY, COCH, COL11A2, COL12A1, COL14A1, COL15A1, COL16A1, COL18A1, COL1A1, COL1A2, COL20A1, COL27A1, COL28A1, COL5A1, COL5A3, COL6A1, COL6A2, COL6A3, COL7A1, COLEC10, COLEC11, COLGALT1, COMP, COPA, COPS6, CPB2, CPE, CPN1, CPN2, CPQ, CPVL, CPXM1, CPXM2, CRELD1, CRELD2, CRHBP, CRISPLD1, CRISPLD2, CRP, CRTAC1, CRTAP, CSF1, CSF1R, CST3, CTBS, CTHRC1, CTRB2, CTRC, CTSA, CTSB, CTSC, CTSD, CTSG, CTSH, CTSL, CTSS, CTSV, CTSW, CTSZ, CUTA, CXCL10, CXCL11, CXCL12, CXCL14, CXCL17, CXCL2, CXCL6, CXCL9, CYP2B6, CYTL1, DAG1, DBH, DCD, DCN, DDX17, DEFA3, DEFA5, DEFA6, DHX29, DIPK2A, DKK1, DKK2, DKK3, DMKN, DMP1, DNAJB11, DNAJB9, DNAJC3, DNASE1, DNASE1L1, DNASE1L3, DPP4, DPP7, DPT, EBI3, ECM1, ECM2, ECRG4, EDA, EDN1, EDN3, EFEMP1, EFEMP2, EGFL6, EGFL7, EGFLAM, ELANE, ELN, ELP5, EMCN, EMILIN1, ENDOD1, ENPP2, ENTPD5, EPDR1, EPS15, ERAP1, ERFE, ERLIN2, ERO1B, ERP29, ERP44, ESM1, F10, F11, F12, F13A1, F13B, F2, F5, F7, F8, F9, FABP5, FAM177A1, FAM180A, FAM20A, FAM20C, FAM3C, FAM78A, FAS, FAT1, FBLN1, FBLN2, FBLN5, FBLN7, FBN1, FBN2, FCER2, FCGBP, FCGR3A, FCGR3B, FCMR, FCN1, FCN2, FCN3, FETUB, FGA, FGB, FGF7, FGFBP2, FGG, FGL1, FGL2, FKBP2, FMOD, FN1, FNDC1, FOLR1, FOLR2, FRZB, FST, FSTL1, FSTL3, FUCA1, FUCA2, FURIN, GAL, GAL3ST1, GALC, GALNT1, GALNT12, GALNT15, GALNT2, GANAB, GARS1, GAS6, GASK1A, GAST, GATD1, GBP1, GC, GCG, GDF11, GDF15, GDF2, GFOD1, GFRA2, GGH, GHRL, GIP, GKN1, GKN2, GLA, GLB1, GLCE, GLS, GLTPD2, GLUD1, GM2A, GNLY, GNPTG, GNS, GOLM1, GOT2, GP6, GPC1, GPC4, GPC6, GPD2, GPI, GPLD1, GPNMB, GPX3, GPX4, GREM2, GRN, GSDMD, GSN, GUCA2A, GUSB, GXYLT1, GZMK, HABP2, HAMP, HAPLN1, HAPLN3, HBEGF, HDGF, HEG1, HEXA, HEXB, HGF, HHIP, HHIPL1, HINT2, HLA-E, HMCN2, HMGB1, HMGB2, HMGCL, HNRNPA2B1, HPR, HPSE, HPX, HRC, HRG, HS6ST1, HSD17B11, HSP90AB1, HSP90B1, HSPA1A, HSPA5, HSPG2, HTRA1, HYAL1, HYOU1, IBSP, IDE, IDS, IDUA, IFI30, IFI35, IGF1, IGF2, IGFALS, IGFBP1, IGFBP2, IGFBP3, IGFBP4, IGFBP5, IGFBP6, IGFBP7, IGLL1, IGLL5, IHH, IL12B, IL16, IL17RA, IL18, IL1RAP, IL6ST, IL7R, INHBB, INHBC, INHBE, INPP5A, IPO9, IRAK3, ISG15, ISLR, ISM1, ITFG1, ITGA4, ITGB3, ITGBL1, ITIH1, ITIH2, ITIH3, ITIH5, ITLN1, ITM2B, JAM3, JCHAIN, KARS1, KAZALD1, KDM3B, KLK14, KLK7, KLKB1, KNG1, KRTDAP, LACTB, LAG3, LAMA2, LAMA4, LAMA5, LAMB1, LAMB2, LAMC1, LAT, LAT2, LBP, LCAT, LCN2, LCORL, LEAP2, LECT2, LEFTY1, LEFTY2, LEP, LFNG, LGALS1, LGALS3, LGALS3BP, LGALS9, LGI4, LGMN, LILRB1, LIPA, LIPC, LIPG, LIPH, LNPEP, LOC102724971, LOX, LOXL1, LOXL2, LOXL3, LPA, LPL, LRCH3, LRG1, LRP1, LRRC17, LRRC32, LTBP2, LTBP3, LTBP4, LTF, LUM, LY96, LYZ, MAGT1, MAMDC2, MANF, MASP1, MASP2, MATN2, MATR3, MBL2, MCCC1, MCFD2, MDK, MEGF6, MEP1B, MEPE, MESD, METRN, METRNL, MFAP2, MFAP4, MFAP5, MFGE8, MFNG, MGAT4B, MGAT5, MGP, MIA, MIA2, MINPP1, MMP1, MMP10, MMP11, MMP17, MMP19, MMP2, MMP25, MMP28, MMP3, MMP7, MMP9, MMRN1, MMRN2, MPIG6B, MPO, MSLN, MSRA, MST1, MTMR14, MTTP, MXRA5, MXRA7, MYCBP2, MYG1, MYL1, MYOC, NAA38, NAGLU, NAMPT, NAPSA, NAXE, NBL1, NCAM1, NCAN, NCEH1, NDNF, NDUFA10, NDUFB5, NDUFS8, NECTIN1, NGLY1, NID1, NID2, NINJ1, NMB, NME1, NME3, NMI, NOTUM, NPNT, NPPA, NPY, NRP1, NRP2, NT5C3A, NT5E, NTN1, NTN4, NTS, NUCB1, NUCB2, OAF, OC90, OGN, OIT3, OLFM1, OLFML1, OLFML2A, OLFML2B, OLFML3, OMD, ORM1, ORM2, OS9, OXCT1, P3H1, P4HA1, P4HB, PAM, PAMR1, PAPLN, PCCB, PCDH12, PCOLCE, PCOLCE2, PCSK1, PCSK1N, PCSK2, PCSK5, PCSK6, PCSK9, PCYOX1, PCYOX1L, PDCD6IP, PDGFA, PDGFB, PDGFC, PDGFD, PDGFRL, PDIA3, PDIA4, PDIA5, PDIA6, PEBP4, PENK, PF4, PF4V1, PGAM5, PGLYRP2, PHB1, PI16, PIBF1, PIGR, PIK3AP1, PKDCC, PLA1A, PLA2G12A, PLA2G12B, PLA2G2A, PLA2G7, PLAT, PLG, PLOD1, PLOD2, PLOD3, PLTP, PLXNA4, PLXNB1, PNLIP, PNLIPRP1, PODN, POGLUT1, PON1, PON2, PON3, PPBP, PPIA, PPIB, PPIC, PPT1, PRAP1, PRCP, PRDX4, PRELP, PRG2, PRG3, PRG4, PRKCSH, PRL, PROC, PROK2, PROS1, PROZ, PRSS1, PRSS2, PRSS23, PRSS3, PRXL2A, PSAP, PSAPL1, PTEN, PTGDS, PTGS1, PTK7, PTPRC, PTPRCAP, PTPRF, PTPRJ, PTPRS, PTPRZ1, PTX3, PXDN, PZP, QPCT, QSOX1, R3HCC1, RAB9B, RARRES1, RARRES2, RASA2, RASL11A, RBP4, RCN1, RCN2, RCN3, RDH11, RDH13, REG3A, RELN, REPS2, RETN, RGCC, RNASE1, RNASE3, RNASE4, RNASE6, RNASEH1, RNASET2, RNPEP, RPLP2, RSPO1, RSPRY1, S100A12, S100A4, S100A8, S100A9, SAA1, SAA2, SAA4, SCARF1, SCG2, SCG3, SCG5, SCGB3A1, SCGB3A2, SCPEP1, SCUBE1, SCUBE2, SDC1, SDC4, SDCBP, SDF2, SDF2L1, SDF4, SDHB, SELENOF, SELENOP, SEMA3B, SEMA3F, SEMA3G, SERPINA1, SERPINA10, SERPINA11, SERPINA3, SERPINA4, SERPINA5, SERPINA6, SERPINA7, SERPINB1, SERPINC1, SERPIND1, SERPINE1, SERPINE2, SERPINF1, SERPINF2, SERPING1, SERPINH1, SFN, SFRP1, SFRP2, SFRP4, SFTPB, SFTPD, SHBG, SHH, SIAE, SIL1, SLIT1, SLIT2, SLPI, SMOC1, SMOC2, SMPDL3B, SNCA, SNED1, SNTB1, SNTB2, SOD3, SORL1, SOST, SPARC, SPARCL1, SPINK5, SPINK9, SPOCK1, SPOCK2, SPOCK3, SPON1, SPON2, SPP1, SPP2, SRGN, SRL, SRPX, SRPX2, SSC4D, SSC5D, ST3GAL1, ST6GAL1, ST6GALNAC6, ST8SIA4, STC2, STOML2, SUCLG1, SULF2, SUMF2, SUSD1, SVBP, SVEP1, SYAP1, SYCN, TAC3, TAGLN2, TBL2, TCN2, TEX264, TF, TFAM, TFPI, TFPI2, TFRC, TGFB1, TGFBI, TGFBR2, TGFBR3, TGM2, THBS1, THBS2, THBS4, THEM6, THSD4, TIMP1, TIMP2, TIMP3, TINAG, TINAGL1, TLL2, TMED4, TMEM87A, TMX3, TNC, TNFAIP6, TNFRSF11B, TNFRSF6B, TNFSF10, TNFSF12, TNXB, TOR1A, TOR1B, TOR2A, TOR3A, TPP1, TPST1, TPST2, TSKU, TTR, TWSG1, TXN, TXNDC12, TXNDC5, USP11, UXS1, VASH1, VASN, VCAN, VEGFA, VEGFC, VEGFD, VGF, VIP, VIT, VKORC1, VMO1, VNN1, VTN, VWF, WDR81, WFDC5, WNT11, WNT5A, WNT5B, XYLT1, XYLT2, YBX1, ZG16, ZG16B

Column: 12014_2024_9497_MOESM9_ESM.csv--Genes
Genes (104): A2M, ACTB, AHSG, ALB, AMBP, APOA1, APOA2, APOA4, APOB, APOC1, APOC2, APOC3, APOC4, APOD, APOE, APOH, ARSB, C1QB, C1R, C1S, C3, C4A, C4BPA, C5, C8B, C9, CAP1, CAVIN2, CD5L, CFB, CFD, CFH, CFHR1, CFHR2, CFHR5, CLEC3B, CLU, CNNM4, CP, CPN1, CRP, DMRT2, ENO1, F10, F11, F12, F2, F5, F9, FERMT3, FGA, FGB, FGG, GAPDH, GC, GSN, HABP2, HBA2, HBB, HP, HPX, HRG, IGFBP3, IGFBP6, IGLL5, ITIH1, ITIH2, ITIH4, JCHAIN, KNG1, LBP, LPA, MASP2, ORM1, ORM2, PF4, PFN1, PLG, PON1, PPBP, PPIB, PRG4, PROS1, RAP1B, SAA1, SAA4, SELENOP, SERPINA1, SERPINA10, SERPINA3, SERPINA5, SERPINC1, SERPIND1, SERPINF1, SERPINF2, SERPING1, SHBG, TAGLN2, TF, THBS1, TLN1, TTR, VCL, VTN

Column: 12014_2024_9497_MOESM10_ESM.csv--Genes
Genes (701): A1BG, ABCE1, ABCF1, ABI1, ACADM, ACOX1, ACP2, ACSL4, ACTA1, ACTBL2, ACTN1, ACTR2, ACTR3, ACYP2, ADA2, ADAM10, ADAMDEC1, ADAMTSL3, ADH1B, ADH4, AEBP1, AFAP1, AFM, AGBL3, AGT, AKAP17A, AKR7A2, ALDOA, ALOX12, ANG, ANGPTL3, ANGPTL6, ANKRD44, ANKRD52, ANXA11, AP3B1, APCS, APMAP, APOA5, APOF, APOL1, APOM, APP, APRT, ARF1, ARF4, ARF6, ARHGAP17, ARHGAP18, ARHGAP23, ARHGAP4, ARHGAP45, ARHGAP6, ARHGDIA, ARHGDIB, ARID5B, ARPC1B, ARPC2, ARPC3, ARPC4, ARPC5, ARRB1, ASPH, ASPN, ASTN2, ATE1, ATG2B, ATP6AP2, AZGP1, AZU1, B2M, BAIAP3, BCCIP, BDNF, BGLAP, BIN2, BLVRB, BMP1, BNC2, BPIFB1, BTK, BZW1, BZW2, C18orf63, C19orf33, C1QA, C1QC, C1R, C1orf116, C2, C3orf85, C4A, C4BPB, C4B_2, C6, C7, C8A, C8G, CALD1, CALM2, CALML5, CALR, CALU, CAMP, CANX, CAPN1, CAPNS1, CAPZA1, CAPZA2, CAPZB, CARD9, CASS4, CAT, CCDC150, CCL14, CCL16, CCL18, CCL5, CCN2, CCSER1, CCT2, CCT3, CCT4, CCT5, CCT6A, CCT7, CCT8, CD14, CD300LG, CD36, CD44, CD47, CD9, CDC37, CDC42, CDC5L, CDH1, CDV3, CETP, CFH, CFHR3, CFI, CFL1, CHAD, CHMP1B, CHMP2A, CHMP4A, CHRDL1, CILP, CIRBP, CLIC1, CLINT1, CMPK1, CNDP1, CNDP2, CNN2, CNNM2, COL18A1, COL6A3, COL7A1, COLEC10, COLEC11, COMP, COPA, COPS3, CORO1A, CORO1B, CORO1C, COTL1, CPB2, CPN2, CPSF6, CRIP1, CRKL, CRTAC1, CS, CSK, CSRP1, CST3, CTSD, CTTN, CUL7, CXCL10, CXCL12, CXCL14, CYB5R3, CYFIP1, DARS1, DBNL, DDX1, DEFA3, DENND4B, DENR, DHX29, DIAPH1, DMTN, DNM1L, DNMBP, DOK3, DRG2, DSC3, DSTN, DTD1, ECM1, ECM2, EEF1A1, EEF1B2, EEF1G, EFEMP1, EGFR, EHD1, EHD3, EHD4, EIF1, EIF1AX, EIF1AY, EIF2A, EIF2B5, EIF2S3, EIF3D, EIF3J, EIF3K, EIF4A1, EIF4B, EIF4E, EIF4G1, EIF4G2, EIF4G3, EIF4H, EIF5, EIF5A, ELP5, ENO2, ENO3, ENPP2, EPB41L2, ERAP1, ERFL, ETF1, EVI5L, EXOC1, EZR, F11R, F12, F13A1, F13B, F7, F8, FAM114A2, FARP1, FARSA, FBLN1, FBLN2, FCER1G, FCGR2A, FCN2, FCN3, FES, FGL1, FHL1, FKBP3, FLNA, FN1, FNBP1L, FYB1, G6PD, GANAB, GAPDH, GCG, GDI2, GGTA1, GLRX3, GMFB, GMPR, GNA13, GNAI2, GNAQ, GNAZ, GNB1, GNB4, GNE, GNG5, GNL1, GOT2, GP1BA, GP1BB, GP5, GP9, GPI, GPLD1, GPN3, GPX1, GPX3, GRM4, GRN, GSPT1, GSTO1, GSTP1, GTPBP1, H3-7, H4C16, HABP4, HACE1, HBD, HBS1L, HCLS1, HDGF, HGFAC, HK1, HLA-A, HLA-B, HLA-C, HMGB1, HMGN5, HNRNPA0, HNRNPK, HOXD12, HPCAL1, HPR, HPSE, HSP90AA1, HSP90AB1, HSP90B1, HSPA1A, HSPA4L, HSPA5, HSPA6, HSPA8, HSPB1, HSPE1, HTRA1, HUWE1, ICAM2, IFT54, IGF1, IGF2, IGFALS, IGFBP2, IGFBP4, IGFBP5, IGFBP7, IGLL1, ILK, INF2, IP6K1, IQGAP2, IST1, ITGA2, ITGA2B, ITGA6, ITGB1, ITGB3, ITGB6, ITIH3, ITIH4, ITLN1, KIF2A, KIF5B, KLC1, KLK7, KLKB1, KRAS, KRT1, KRT5, KRT6B, KRT86, KRT9, LARS1, LASP1, LCP1, LCP2, LDHA, LDHB, LECT2, LGALS1, LIMA1, LIMS1, LOC102723407, LOC102724971, LPL, LRG1, LRRC59, LSM7, LTBP1, LTBP2, LTF, LUM, LYN, LYZ, MACF1, MAN1A1, MANF, MAP1S, MAP3K3, MAPRE1, MAPRE2, MARCO, MASP1, MASP2, MCTS1, MDH1, MED23, MEP1B, MESD, METAP2, MGLL, MGP, MMP2, MMRN1, MOB3C, MORN4, MPIG6B, MPL, MPO, MPST, MSN, MST1, MTCL1, MTDH, MTPN, MTSS1, MYH7B, MYH9, MYL6, MYL9, MYLK, MYLK4, MYRFL, NADSYN1, NAP1L1, NAP1L4, NARS1, NEK7, NF1, NHERF1, NID1, NME2, NMT1, NPNT, NUMA1, NUP43, OC90, OLA1, OMD, PA2G4, PABPC1, PACSIN2, PARK7, PARVB, PBXIP1, PCBP1, PCBP2, PCOLCE, PCOLCE2, PCSK9, PDAP1, PDCD10, PDCD6, PDGFC, PDIA3, PDIA4, PDIA5, PDIA6, PDLIM1, PDLIM7, PEBP1, PEBP4, PECAM1, PEF1, PF4V1, PFKM, PFKP, PGAM1, PGK1, PGLYRP2, PIN4, PIP4K2A, PIP4K2B, PIP5K1C, PKM, PLA2G2A, PLCH1, PLEK, PLEKHF2, PLTP, PMM2, PNP, POLQ, PON3, PPFIBP1, PPIA, PPM1F, PPP1CA, PPP1CB, PPP1R14A, PPP2CA, PPP2R5C, PRAP1, PRDX1, PRDX2, PRDX5, PRDX6, PRG4, PRKACB, PRKAR1A, PRKAR2B, PRKCB, PRKCD, PRKCSH, PRKDC, PROC, PROZ, PRPS1, PSME1, PSTPIP2, PTGES3, PTPN12, PTPN6, PTPRJ, PTTG1IP, PYM1, QSOX1, RAB10, RAB11B, RAB13, RAB1B, RAB27B, RAB33B, RAB35, RAB7A, RAB8A, RAB8B, RAC1, RAC2, RALB, RALBP1, RALGAPB, RAN, RARRES2, RASA3, RASGRP2, RBP4, RCN1, RGS10, RGS18, RHEB, RHOA, RNASE1, RNASE4, ROCK2, RPS27A, RSU1, S100A4, S100A8, S100A9, SAA2, SAMD14, SAR1A, SAR1B, SARS1, SAXO6, SBDS, SCAND3, SCRN3, SDC1, SEPTIN11, SEPTIN2, SEPTIN5, SEPTIN6, SEPTIN7, SERPINA1, SERPINA4, SERPINA6, SERPINB1, SERPINE1, SGSM3, SH3BGRL3, SKAP1, SKAP2, SLC22A9, SLC27A2, SLC2A3, SLC4A1, SLFN14, SLIT1, SLPI, SNAP23, SNCA, SND1, SNRPF, SNTB1, SNX2, SPARC, SPARCL1, SPON1, SPP2, SPTAN1, SPTB, SPTBN1, SRC, SRCAP, SRGN, ST13, ST3GAL6, STAT3, STIP1, STK10, STK24, STK26, STK38, STK39, STOM, STX11, STXBP2, SULT1A1, SVIL, SYK, SYNCRIP, SYTL4, TAF15, TALDO1, TAOK1, TAOK3, TAP1, TBCD, TBK1, TEC, TFPI, TFRC, TGFB1, TGFB1I1, TGFBI, THBS2, THBS3, THBS4, TJP2, TMED5, TMPRSS6, TNIK, TNIP1, TOMM34, TOR1B, TPI1, TPM1, TPM2, TPM3, TPM4, TPP1, TPT1, TREML1, TRIO, TSKU, TSPAN11, TSPAN33, TTLL2, TUBA1C, TUBA4A, TUBA4B, TUBA8, TUBB, TUBB1, TUBB4B, TWF2, TXN, TXNL1, TYK2, UBASH3B, UBE2L3, UBE2M, UBE2O, UBE2Q1, UQCR10, UQCRC2, UQCRQ, USP16, USP24, USP7, UVRAG, VARS1, VASP, VCAN, VTA1, VWF, WARS1, WAS, WASF1, WASF2, WDR1, WDR44, WIPF1, XPNPEP1, YARS1, YTHDC2, YWHAB, YWHAE, YWHAG, YWHAH, YWHAZ, ZC3H12C, ZDBF2, ZYX
